Paper: PMC4867560
Source: Rummagene, which extracts columns of genes from supplementary tables. Genes are given as human symbols even where the study used another organism, and not in the table's order.

Column: MGG3-4-262-s001.docx-0-AIP
Caption: Table S1. Gene targeted in hybridization capture. Table S2. qPCR primer sequences. Table S3. Summary of SNVs/Indels validation by Sanger sequencing. Table S4. Mutation identified in all samples  Click here for additional data file
Genes (19): AKT1, ALK, APC, ARID1A, ATM, BAP1, BCL2, BLM, BMPR1A, BRAF, BRCA1, BRCA2, BRIP1, BUB1B, CDC73, CDH1, CDK4, CDKN1C, CDKN2A

Column: MGG3-4-262-s001.docx-0-CDKN2B
Genes (19): CEBPA, CEP57, CHEK2, CTNNB1, CYLD, DDB2, DICER1, DIS3L2, DLG2, EGFR, EPCAM, ERBB2, ERCC2, ERCC3, ERCC4, ERCC5, EXT1, EXT2, EZH2

Column: MGG3-4-262-s001.docx-0-FANCA
Genes (19): FANCB, FANCC, FANCD2, FANCE, FANCF, FANCG, FANCI, FANCL, FANCM, FGFR1, FGFR3, FH, FLCN, GATA2, GPC3, HNF1A, HRAS, JAK2, KIT

Column: MGG3-4-262-s001.docx-0-KRAS
Genes (19): MAP2K4, MAX, MDM2, MEN1, MET, MLH1, MSH2, MSH6, MUTYH, NBN, NF1, NF2, NOTCH1, NRAS, NSD1, PALB2, PDGFRA, PHOX2B, PIK3CA

Column: MGG3-4-262-s001.docx-0-PMS1
Genes (19): PMS2, PRF1, PRKAR1A, PTCH1, PTEN, RAD51C, RAD51D, RB1, RECQL4, RET, RHBDF2, RUNX1, SBDS, SDHAF2, SDHB, SDHC, SDHD, SLX4, SMAD4

Column: MGG3-4-262-s001.docx-0-SMARCB1
Genes (14): SOX2, STK11, SUFU, TGFBR2, TMEM127, TP53, TSC1, TSC2, VEGFA, VHL, WRN, WT1, XPA, XPC

Column: MGG3-4-262-s001.docx-2-Gene
Genes (15): ALK, APC, ARID1A, BRCA1, BRCA2, CDKN2A, EGFR, ERBB2, ERCC5, KIT, MSH2, NOTCH1, PIK3CA, RECQL4, TP53
